Paper: PMC4643523
Source: Rummagene, which extracts columns of genes from supplementary tables. Genes are given as human symbols even where the study used another organism, and not in the table's order.

Column: 12879_2015_1274_MOESM1_ESM.docx-0-Unnamed_0
Genes (7): CSF3, IL10, IL13, IL17A, IL2, IL4, IL7
